Paper: PMC4495624
Gene lists read by software from the paper's tables and supplementary files (Rummagene). Names were converted to human gene symbols, whatever the organism studied; row order is not kept.

Column: JEV-4-27378-s005.pdf-0-Unnamed_2
Caption: Size-exclusion chromatography as a stand-alone methodology identifies novel markers in mass spectrometry analyses of plasma-derived vesicles from healthy individuals  Click here for additional data file
Genes (12): ALB, APOB, C1QC, C4BPA, CD5L, FGA, FGB, FGG, HPR, KRT1, LPA, XK

Column: JEV-4-27378-s005.pdf-1-NA
Genes (14): APOA1, APOD, APOE, C1QA, C4A, CFH, FCGBP, HP, KRT1, KRT9, PROS1, TF, VWF, XK

Column: JEV-4-27378-s005.pdf-2-IGJ
Genes (22): APOA4, APOL1, APOM, C1QB, C1R, C4B, C4BPB, C6, CFB, CFI, CP, DCD, FN1, HP, HPX, HRNR, PLG, PRG4, SERPINC1, SERPING1, VTN, XK

Column: JEV-4-27378-s005.pdf-3-SERPINA1
Genes (16): A1BG, AGT, AHSG, AMBP, APCS, APOH, C5, C8A, C8G, C9, FN1, GSN, HRG, KNG1, TTR, XK

Column: JEV-4-27378-s005.pdf-4-C1S
Genes (22): APOL1, C7, C8B, CFHR1, FBLN1, GC, HBA1, IGLL1, IGLL5, ITIH1, KNG1, KRT14, KRT5, KRT6A, LDHC, METTL17, ORM1, PROS1, SERPINF1, SPEG, SSC5D, XK

Column: JEV-4-27378-s005.pdf-5-NA
Genes (16): C4B, CFH, CFP, CLU, ECM1, FLG, HBB, IGFALS, ITIH4, JCHAIN, KLKB1, KRT16, LDHC, SAA4, SERPINA1, XK

Column: JEV-4-27378-s005.pdf-6-DSG1
Genes (22): APOA1, APOE, ATP11A, CSF1, ERAL1, FAT4, FGG, GC, INSR, MASP1, MRPL17, NAB1, NGEF, PARP14, RBP4, SERPINA1, SLC14A1, SSC5D, TNC, XK, ZNF8, ZSCAN9

Column: JEV-4-27378-s005.pdf-7-ITIH4
Genes (18): BRIP1, F9, GK, GULP1, HBB, HNMT, HYDIN, KLKB1, LBP, MYO1F, PNPLA8, PON1, RRP1B, SERPINA4, SERPIND1, XK, ZNF41, ZNF646

Column: JEV-4-27378-s005.pdf-8-NA
Genes (20): ACLY, APOC1, ATP5F1B, C8B, DECR1, FBLN1, GAPDH, GAPDHS, GNAS, HLA-A, ITIH4, LDHA, MBTD1, RAP1B, SLC4A1, SPTA1, STOM, TNC, TUBA1A, UBB

Column: JEV-4-27378-s005.pdf-9-S1A8
Genes (24): ACAT1, ACTA1, ACTB, APOC4, AZGP1, CORO1A, DSC1, EPB41, FLNA, KPRP, KRT17, KRT74, KRT77, KRT78, KRT8, MSN, MYH9, PPIA, PSMB4, SPTB, THBS1, TLN1, YWHAB, YWHAZ

Column: JEV-4-27378-s005.pdf-10-TF
Genes (16): APOH, APOL1, C1S, CFB, CFP, CP, FN1, ITIH1, JCHAIN, KLKB1, KRT1, KRT17, KRT6B, SERPINA1, TF, XK
